Paper: PMC3607298
Gene lists read by software from the paper's tables and supplementary files (Rummagene). Names were converted to human gene symbols, whatever the organism studied; row order is not kept.

Column: v1.xml-Table_3-Symbol; v1.xml-Table_4-Symbol
Genes (5): METTL17 RNASE2 RNASE13 NDRG2 ZNF219
